Paper: PMC11333849
Gene lists read by software from the paper's tables and supplementary files (Rummagene). Names were converted to human gene symbols, whatever the organism studied; row order is not kept.

Column: fonc-14-1406946.nxml-Table_1-Protein_symbol
Genes (39): HNRNPM, VIM, KRT8, EZR, AHNAK, HMGA1, PRPF31, SFPQ, HNRNPA1, HMGB1, LIMA1, DNAJB1, STMN1, TPM4, RPS21, ZNF185, BUD31, RBMX, TXLNA, NUDC, CLTB, RPS7, CBX3, SPTAN1, HNRNPA3, NUCLEOLIN, NPM1, CAST, ALYREF, HSP90B1, NONO, H1-4, PABPN1, HNRNPH1, HNRNPAB, HNRNPK, CDC37, HNRNPDL, EEF1B2

Column: fonc-14-1406946.nxml-Table_2-Protein_symbol
Genes (21): SNRPD3, ATP5F1A, SRSF7, KRT1, RPL7A, RPL11, PDAP1, HSPB1, RPL8, PLEC, CKAP4, SRSF3, ALB, RPL31, DDX5, ANXA1, TPM1, BAG3, MECP2, DSP, PRSS1

Column: DataSheet_1.pdf-1-Unnamed_1
Genes (29): LMNB2, HMGB3, HMGB1, TFAM, EEF1A1, HNRNPA2B1, ATP5IF1, SUB1, EEF1D, MSN, NUCLEOLIN, MYL12B, MYH9, HNRNPH3, VIM, KRT8, AHNAK, HNRNPF, HSPA8, RPS7, MYL6B, NPM1, SFPQ, HNRNPA1, HSPA9, RPS3, HNRNPH1, HSPD1, H1-2

Column: DataSheet_1.pdf-5-HNRNPAB
Genes (25): HNRNPD, CLTA, HMGB2, PDIA6, HSPA1B, ALDOA, STMN1, H1-4, PPIB, KRT7, NONO, SPTAN1, DNAJB11, FUS, ERH, HNRNPM, FLNB, CAVIN1, HDGF, HSP90B1, ALYREF, PRDX1, EEF1B2, VCP, PDIA3

Column: DataSheet_1.pdf-6-RPS21
Genes (26): FKBP3, SNRPD2, CLTB, LIMA1, SRSF9, CBX3, ENO1, HNRNPA3, RBMX, HNRNPDL, NDUFV3, LASP1, HMGA1, EZR, SAP18, EEF2, UBC, PFDN4, CALU, TPR, RPS20, ATP5PD, EIF3I, PABPN1, HNRNPR, HNRNPK

Column: DataSheet_1.pdf-7-DNAJA1
Genes (24): SPTBN1, CAST, CCDC50, RPS3A, PALM2AKAP2, RPS17, PSPC1, EIF3J, HNRNPL, CCDC124, VASP, ZNF185, STIP1, STOML2, CCT2, H1-0, TPM4, TLN1, CDC37, NUDC, TAF15, STAU1, EIF1AX, PARP1

Column: DataSheet_1.pdf-8-RPLP2
Genes (25): CCT6A, BUD31, MAP4, U2AF2, MKI67, CDC5L, EIF3G, STIP1, COX5A, SMARCA5, MTHFD1, KTN1, CAP1, TMOD3, STK10, SNRPB, TXNDC5, RDX, YARS1, RPS6, CD99, RUVBL1, KRT9, MATR3, EIF4H

Column: DataSheet_1.pdf-9-CAPRIN1
Genes (27): BCAS2, TPM1, SEPTIN7, DNAJB1, RPL8, SF1, TRIM28, TUBB, KRT19, VCL, KRT18, PABPC1, SNRPD3, LAMC1, ACTN1, SRP14, DBN1, FLNA, CCT5, SRSF1, NOP16, HDLBP, DNAJA2, ATP5F1A, PLEC, SERBP1, PRDX3

Column: DataSheet_1.pdf-10-GAPDH
Genes (26): UBTF, H4C4, MECP2, KRT1, ALB, RPS23, CHMP4B, LAMB1, RPS4X, RPL11, SRSF3, BTF3L4, YBX3, TUFM, RPL23, ANXA1, PKM, HSP90AA1, RALY, CHCHD3, CALD1, RPL7A, HSPB1, TPI1, RPS19, PDAP1

Column: DataSheet_1.pdf-11-RPL12
Genes (22): RPL3, ILF3, HSPA5, NACA, HNRNPH2, YBX1, RPS14, HSP90AB1, SERPINH1, NME1, PSMC3, HNRNPU, NHERF2, HSPE1, PRDX2, ANXA2, RPL31, RPL22, TPM3, RRBP1, COX5B, DLST

Column: DataSheet_1.pdf-12-Ribosomal_L22
Genes (19): DDX5, NME2, PYM1, RPS8, SRSF7, TKT, HMG20A, EIF4B, LONP1, TBCA, ELAVL1, IMMT, PHB1, ACIN1, KIF5B, TOP1, PGK1, RBM4, LMO7

Column: DataSheet_1.pdf-13-HSPG2
Genes (23): ARHGDIA, DSP, PDLIM5, TUBA1B, CTNNA1, FTSJ3, ATP5PO, HP1BP3, CMPK1, H4C12, PTBP1, ACIN1, PPIA, PFDN2, PRSS1, EIF3A, CFL1, FUBP1, RPS28, ACTN4, RPS18, PDCD5, ETFB
